Paper: PMC12644519
Gene lists read by software from the paper's tables and supplementary files (Rummagene). Names were converted to human gene symbols, whatever the organism studied; row order is not kept.

Column: 41598_2025_25734_MOESM1_ESM.docx-0-Primer_Name
Genes (9): TXNIP, ID1, KL, IGF1, LGALS3, SOX2, WNT2, ETS2, COL18A1
